Paper: PMC7029580 (part 1 of 2)
Gene lists read by software from the paper's tables and supplementary files (Rummagene). Names were converted to human gene symbols, whatever the organism studied; row order is not kept.

Column: 40478_2020_880_MOESM17_ESM.xlsx-Microglial_genes_Bulk_DGE-Gene
Caption: Additional file 17. Microglial genes shown in heatmap of figure S6A
Genes (148): FCGBP, TGFB1, IL10RA, ITGAL, CCR5, HAVCR2, HLA-DMA, SLC11A1, PTPN6, WAS, GAB3, GNA15, ABI3, IL4R, CCR1, VSIG4, HLA-DPB1, HLA-DQA1, IFNGR1, CSF2RB, PTAFR, CYBA, IRF8, IL2RG, PIK3R5, CLEC7A, CSF3R, HAMP, B2M, FCER1G, FAM177B, MS4A4A, CD74, ITGAM, CD53, PLCB2, RNASET2, PLD4, EBI3, CYFIP1, CD58, TLR5, C1QB, MYO1F, TLR3, DEF6, INPP5D, IL18, CYBB, SRGN, HLA-DRB5, ABCC4, IFI16, HPGDS, SAT1, IFI30, C1QC, TIPE2, SELPLG, EVI2B, SLC15A3, LGALS9, RUNX1, RGS1, STAB1, MS4A6A, IL6R, FCGR3A, RNASE2, BLNK, VAMP8, SLC37A2, CD180, TLR7, FCGR2B, RIN3, TYROBP, CSF2RA, HLA-DRA, TLR1, TREM2, CSF1R, SPP1, WDFY4, DOCK8, CXCR4, IRF5, CAPG, RNASE6, CD86, C3, CCRL2, IL13RA1, CD84, BIN2, LCP1, RGS10, TRAF3IP3, HLA-B, PLXDC2, C3AR1, CXCL16, S100A11, TMEM106A, TMEM119, PIK3AP1, GAL3ST4, GPR34, MS4A7, ELF4, TLR10, FCGR3B, SLC7A7, CTSS, TREM1, MSR1, SPI1, CASP1, CLEC17A, CASP4, C1QA, CD14, HLA-DPA1, SLC2A5, LHFPL2, FCGR1A, CD163, SERPINA1, AIF1, SYK, TNFSF8, PPP1R18, PTPRC, DOCK2, CTSC, SUSD3, FCGR2A, TLR6, HLA-DRB1, FGL2, CD37, TRIM38, SERPINB9, RNASE3, GIMAP2, TNFRSF1B, TLR2, SERPINB1

Column: 40478_2020_880_MOESM2_ESM.xlsx-A_Gill_genelist_for_enrichment-Astrocyte
Caption: nuclei are based on the literature [36, 63], modified, and are provided (Additional file **2**)  Additional file 2. Genes used in gene set enrichment analysis [10], in cell classifier, and discovered cell-type marker genes based on single nuclei RNAseq data
Genes (66): EPHX2, SCARA3, TLCD1, PRODH, TMEM47, GLDC, PPP1R3C, SLC39A12, RFX4, MLC1, HTRA1, ATP1A2, AQP4, HSD11B1, PBXIP1, SLC1A2, SLC27A1, FGFR3, TTPA, PPP1R3G, AXL, ADHFE1, GJB6, EGFR, ACOT11, LGI4, SLC15A2, MERTK, CLDN10, NR2E1, EMP2, AGT, GFAP, PDK4, F3, ITGB5, CTH, ALDOC, DIO2, AIFM3, PLA2G7, HAPLN1, PAPSS2, SLC7A2, MGST1, ID4, ACSBG1, SOX9, GJA1, CYBRD1, PLCD4, ALDH1L1, SLC4A4, NTSR2, SLC1A3, CBR3, CHRDL1, NHERF1, GRIN2C, ADORA2B, SLC7A10, SLC14A1, BMPR1B, SLC25A18, GLI3, ENTPD2

Column: 40478_2020_880_MOESM2_ESM.xlsx-A_Gill_genelist_for_enrichment-Microglia
Genes (53): FGD2, C3AR1, C1orf162, CASP8, TOR1AIP1, TYROBP, IVNS1ABP, PRPF38B, CNBP, MID1, NPLOC4, FNBP1, IKZF1, UBAP2L, ARHGDIB, ZDHHC24, SSH2, CD33, RGS1, GAL3ST4, PTPN6, MOCS2, FOSB, SLC29A3, IPCEF1, ZNF839, SPAG7, LY96, LYN, ACIN1, CEP95, CX3CR1, HPS3, ODR4, DRAM2, ARAP3, LAIR1, PCBP2, GTF2H2, CNOT2, PPP1R10, JUN, PHC3, POU2F2, RNF41, SCMH1, SLCO2B1, TMEM119, INPP5D, IL36R, EPB41L2, RGS2, ENTPD1

Column: 40478_2020_880_MOESM2_ESM.xlsx-A_Gill_genelist_for_enrichment-Neuron
Genes (78): DLX1, NRG3, NEFM, CRH, HPCA, CDH8, SLC12A5, TRHDE, VIP, ASPH, KCNC2, ATP1A3, NELL1, PRDM8, GDA, NPTX1, STX1A, SST, L1CAM, TTC9, KCNV1, GABRA5, KCNQ2, HTR2C, SATB2, NEUROD6, NAPB, SYT1, ICAM5, CYB561, CACNA1B, CAMK4, CAMK2B, SLC17A6, CALN1, MEF2C, EPHA7, HS3ST2, PGM2L1, CNKSR2, SERTAD4, MYO5B, CCK, SYT4, NEFL, SV2B, CALB1, SCG2, ELAVL2, KCNF1, CLSTN2, PCSK2, GLRA2, CBLN1, EFNA3, UNC13A, LPL, CXADR, ICA1L, RGS4, TMEM130, RHOV, C1QTNF4, MAL2, MYT1L, ENO2, GPR88, GABRG2, VSNL1, SSTR2, SNAP25, PLCXD3, BCL11A, HS6ST2, GABRA1, SLC6A7, SLA, TTR

Column: 40478_2020_880_MOESM2_ESM.xlsx-A_Gill_genelist_for_enrichment-Oligodendrocytes
Genes (60): PLP1, ERBB3, CILK1, PLLP, TMEFF2, LIMS2, JOSD2, MAL, SLC12A2, CLDN11, ADSS1, ADAMTS4, PLEKHH1, GJB1, TMEM141, SFT2D1, MAG, KCNA1, UNC5B, BMP4, EVI2A, TRIM59, CNTN1, KNDC1, GSN, SRPK3, MOG, SEMA3D, ARPC1B, HHIP, BCAS1, CYP27A1, CHN2, GALNT6, DOCK10, NFASC, ST18, GAL3ST1, ANLN, TMEM163, MYO1D, ENPP6, MBP, PPP1R14A, HAPLN2, PRKCQ, PDLIM2, GPR17, ELOVL7, LGI3, PHLDB1, TMEM63A, GPR62, SLC45A3, RFFL, CPM, MOBP, TMEM182, CPOX, FA2H

Column: 40478_2020_880_MOESM2_ESM.xlsx-A_Gill_genelist_for_enrichment-OPC
Genes (70): SLITRK1, EMID1, GPRASP1, CNTN6, PTPRZ1, LRRTM4, ADCYAP1R1, CNTN4, MEGF11, OLFM2, GRIA3, NTN1, SPRED2, OLFM3, CALCRL, PRKG2, MYT1, CHST11, ENC1, CSPG4, KCND3, PDGFRA, MAP3K1, GFRA2, FXYD6, RLBP1, DDAH1, SOX11, ZFP36L1, CHRNA4, GABRG1, HES5, RUNX1T1, RPRM, LRRFIP1, LRP1, CSPG5, CACNG4, NXPH1, LRRTM3, PRRX1, ETV5, RNF180, LNX1, ZBED4, FUT9, ZEB1, KLF12, DPP10, CPNE8, FNBP1L, F2R, TACC2, NETO1, SDC3, CDK6, INHBB, COL11A1, TMEM100, CDO1, SLC35F1, DPYSL3, PTGFRN, PDZRN4, TRIB2, OPRL1, FSTL5, KCND2, SPON1, MATN4

Column: 40478_2020_880_MOESM2_ESM.xlsx-A_Gill_genelist_for_enrichment-ReactiveAstrocytes
Genes (55): A2M, AMIGO2, AKAP12, TIMP1, STEAP4, PTGS2, SPHK1, TUBB6, HMOX1, FLNC, OLFM1, CD44, SLC39A14, HSPB1, FBLN5, LGALS3, CD109, SERPING1, CHI3L1, VIM, GSR, ANXA3, TSPAN4, VGF, TM4SF1, CRISPLD2, SBNO2, NEK6, CCN2, ANXA2, TAPBP, GCNT2, IGFBP3, SLC22A4, B3GNT5, CD14, GAP43, GADD45B, CP, SORBS1, S1PR3, B2M, PSMB8, SULF2, HMGA1, EMP1, IFITM3, OSMR, SRGN, TNFRSF12A, ASNS, FKBP5, KLF5, S100A10, C4B

Column: 40478_2020_880_MOESM2_ESM.xlsx-B_OA_JEG_genelist_classifier-Astrocyte
Genes (19): GFAP, MLC1, SOX9, FGFR3, EDNRB, DIO2, SLC7A11, ATP1A2, HEPACAM, ALDH1L1, CHRDL1, SLC1A2, SLC25A18, SLC4A4, SLC1A3, GJA1, ALDOC, GJB6, AQP4

Column: 40478_2020_880_MOESM2_ESM.xlsx-B_OA_JEG_genelist_classifier-Microglia
Genes (15): TYROBP, CTSS, TLR2, FCER1G, AIF1, ITGB2, CD53, CD83, CSF3R, RGS1, TREM2, CD84, TMEM119, HEXB, IRF8

Column: 40478_2020_880_MOESM2_ESM.xlsx-B_OA_JEG_genelist_classifier-Neuron
Genes (29): ZMAT4, DYNC1I1, RTN1, DLG4, PNMA2, ATP1A3, SYT4, KCNC2, SLC12A5, SERPINI1, SNAP25, RAB3C, INA, UCHL1, SV2B, SPHKAP, SCN2A, SYT1, GAP43, KCNQ5, CNTNAP2, GRIA1, STMN2, NAP1L2, GRIN2B, VSNL1, SCN2B, GRIN2A, SLC4A10

Column: 40478_2020_880_MOESM2_ESM.xlsx-B_OA_JEG_genelist_classifier-Oligodendrocytes
Genes (24): MOBP, PLP1, ERMN, OMG, S1PR5, MBP, OLIG2, MOG, CSPG4, MYRF, UGT8, CRYAB, OPALIN, LPAR1, MAL, FA2H, OLIG1, CNP, PDGFRA, ASPA, GJB1, CNTN2, MAG, CLDN11

Column: 40478_2020_880_MOESM2_ESM.xlsx-B_OA_JEG_genelist_classifier-OPC
Genes (62): LRRFIP1, KCND3, INHBB, CNTN6, GPRASP1, CALCRL, CDK6, OPRL1, GFRA2, PRKG2, CNTN4, F2R, TMEM100, PDGFRA, FNBP1L, SPON1, SPRED2, OLFM2, PRRX1, RNF180, COL11A1, CSPG4, LNX1, EMID1, CACNG4, MAP3K1, MYT1, DDAH1, CSPG5, DPP10, PDZRN4, LRRTM3, CHRNA4, LRP1, SLC35F1, NTN1, LRRTM4, ETV5, MEGF11, ZBED4, NETO1, FXYD6, TACC2, NXPH1, CPNE8, ADCYAP1R1, PTPRZ1, RPRM, CDO1, PTGFRN, KLF12, TRIB2, DPYSL3, RLBP1, MATN4, KCND2, CHST11, FUT9, FSTL5, ZFP36L1, SLITRK1, SDC3

Column: 40478_2020_880_MOESM2_ESM.xlsx-B_OA_JEG_genelist_classifier-Endothelial
Genes (11): VWF, RASIP1, PTPRB, TIE1, ESAM, CD34, PECAM1, APOLD1, APLN, ANGPT2, CLDN5

Column: 40478_2020_880_MOESM2_ESM.xlsx-C_OA_Cell-type_discovered-Astrocyte
Genes (36): MT1F, MT3, GLUL, EMX2, CLU, MT1E, MT1G, SFXN5, GJA1, CPE, MT2A, GFAP, CST3, SPARCL1, CKB, TUBB2B, TTYH1, AQP4, PON2, MT1M, FAM171B, SLC1A3, DST, DDX17, ADGRV1, PTGDS, NTRK2, NDRG2, FGFR3, COL5A3, SLC1A2, APOE, HIF3A, ATP1A2, NTM, ATP1B2

Column: 40478_2020_880_MOESM2_ESM.xlsx-C_OA_Cell-type_discovered-Endothelial
Genes (22): B2M, UBC, ID3, IFI27, BSG, H3-3B, NHERF2, CLDN5, IFITM3, ITM2A, EMP2, IFITM2, BST2, TSC22D1, EGFL7, TMSB10, HSPA1A, DEPP1, ID1, IGFBP7, HLA-B, DUSP1

Column: 40478_2020_880_MOESM2_ESM.xlsx-C_OA_Cell-type_discovered-Microglia
Genes (13): SLC25A37, C1QC, CD14, RNASET2, CD74, SLCO2B1, TMSB4X, C1QB, C1QA, SRGAP2B, SRGAP2C, SAT1, SPP1

Column: 40478_2020_880_MOESM2_ESM.xlsx-C_OA_Cell-type_discovered-Neurons
Genes (26): STMN2, BASP1, BEX1, BEX3, VSNL1, GPM6A, SYP, SNAP25, PCSK1N, MAPK10, THY1, NRGN, CHN1, GNAS, VAMP2, MAP1B, CCK, UCHL1, ATP1B1, SYT1, MEF2C, CALM1, YWHAH, PPP3CA, AHI1, RTN1

Column: 40478_2020_880_MOESM2_ESM.xlsx-C_OA_Cell-type_discovered-Oligodendrocytes
Genes (31): CLDND1, CNTN2, HAPLN2, EVI2A, SLC12A2, MID1IP1, MAP7, TMEM144, DOCK5, TTLL7, PIP4K2A, CRYAB, ABCA2, MBP, SCD, CA2, PTMA, TF, MAG, CLDN11, MOBP, APLP1, AMER2, LAMP2, CNP, PPP1R14A, SLC44A1, PLP1, GPM6B, PCDH9, QDPR

Column: 40478_2020_880_MOESM2_ESM.xlsx-C_OA_Cell-type_discovered-OPC
Genes (23): OLIG1, NOVA1, MARCKS, ITM2C, PLLP, LRRC4C, PTN, SCRG1, TNR, OLIG2, PLEKHH2, BCAN, FXYD6, SMOC1, MARCKSL1, RAMP1, HTRA1, GPR37L1, VCAN, PTPRZ1, SCD5, GRIA2, APOD

Column: 40478_2020_880_MOESM11_ESM.xlsx-in-Gene1
Caption: only minimally positively correlated with GFAP in control nuclei (Fig. 5a and Additional file **11**)  Additional file 11. Differential correlation analysis between astrocytic genes in HD and control
Genes (127): TUBB2B, ACADVL, HMGB1, RPL31, RPS28, RPLP1, HNRNPH1, TNRC6B, DPYSL2, MT1E, FGFR3, ACTG1, COX5B, SERF2, MT3, HSP90AB1, ZBTB20, OAZ1, SON, LDHB, COX7C, DDX5, RPL41, GNAS, ITM2B, AGT, SELENOW, CHN1, CLU, ACTB, APOE, PON2, FAM107A, DDX17, HNRNPA2B1, NOVA1, GPM6A, MT1M, ITM2C, VAMP2, COL5A3, MT2A, DYNLL1, RPS27A, CSRP1, AQP4, CALM2, PEBP1, RPS25, RPS18, NTRK2, CKB, ATP1A2, TSC22D4, RPLP2, N4BP2L2, SFXN5, PTN, FTL, RPL13, TPI1, CST3, SLC1A3, ENO1, COXFA4, RPL7, RPL3, UBC, AHCYL1, EIF1, PCDH9, COX6A1, RPL21, RPL32, RBM6, GFAP, RPS15, EEF1A1, DST, SRP14, TMSB4X, C2orf68, MT1F, RPL11, GJA1, MT1X, RPS14, SNAP25, PKM, GLUL, SPARCL1, GPR37L1, CALM1, PTGDS, TUBB2A, SLC1A2, RPL10, MT1G, RPL23A, TMSB10, FAM171B, HNRNPL, HSP90AA1, NTM, SAT1, CPE, SRSF5, RPS27, MACF1, RPL37A, COX4I1, TCF4, SOX2, HSPB1, ALDOA, ATP1B2, PSAP, NDRG2, HSPA8, COL6A3, SLC3A2, CRYAB, SP100, GPM6B, DTNA, RPL13A, RPL34

Column: 40478_2020_880_MOESM11_ESM.xlsx-in-Gene2
Caption: only minimally positively correlated with GFAP in control nuclei (Fig. 5a and Additional file **11**)  Additional file 11. Differential correlation analysis between astrocytic genes in HD and control
Genes (115): PKM, RPL3, MT1G, RPS15, DST, CPE, RPL23A, SLC1A3, RPS14, PNISR, CKB, GPR37L1, RPS28, AQP4, RBM6, TUBB2A, EEF1A1, FAM107A, RPL34, UBC, ATP1B2, COX7C, RPL31, CST3, HIF3A, ITM2C, DTNA, MT1E, CALM2, SLC3A2, FAM171B, FGFR3, KIAA0930, RPLP2, APOE, RPS27A, FTL, SAT1, CLU, COL5A3, TCF4, MACF1, HSPB1, RPLP1, PCDH9, GNAS, RPL13A, CSRP1, DDX17, COX5B, PON2, HSPA8, SRSF5, COX6A1, GPM6B, RPL10, HNRNPA2B1, SPARCL1, DPYSL2, HNRNPH1, CRYAB, GLUL, ZBTB20, NOVA1, ITM2B, RPL37A, VAMP2, SERF2, TPI1, RPL41, AGT, TUBB2B, MT2A, HNRNPL, TSC22D4, OAZ1, PTN, TNRC6B, RPL7, MT1M, NDRG2, EIF1, MT1X, CALM1, MT3, SNAP25, TTYH1, CHN1, C2orf68, ADGRV1, ALDOA, SLC1A2, DDX5, RPL13, COX4I1, GJA1, EMX2, COL6A3, LDHB, TMSB10, N4BP2L2, NTM, ACTG1, RPL21, ACADVL, HMGB1, SP100, MT1F, ACTB, NTRK2, SFXN5, SOX2, AHCYL1, GPM6A, GFAP

Column: 40478_2020_880_MOESM9_ESM.xlsx-C_DGE_edgeR_Astrocytes-Gene
Caption: as the full results of GO term enrichment analysis are provided in Additional file **9**  Additional file 9. Differential gene expression between control and HD Astrocytic nuclei, GO term enriched in top differentially upregulated and downregulated genes
Genes (1983): NADK2, DCLK2, SDHAF2, SPRY4, INHA, MAP1LC3B, MRPL55, YME1L1, CTNNA2, APC2, ZC3H6, FIBP, SLC39A11, CALCOCO2, MARK3, DDAH1, H2AC19, TMEM184B, MAN1B1, CALM3, RFNG, LAMP5, PTMA, GOLGA1, PCMT1, TECPR1, EPHX1, CYP4V2, LARP1, CHST10, FUCA1, ARHGAP32, GOLGA8N, MLLT3, CEP41, KIF21B, SELENOM, TMEM17, TIAL1, ABHD4, WDR13, PRCP, METTL17, FAH, SRGAP2C, CHGB, ADGRG1, CLUH, MAGED4B, LYNX1, PLCB3, GLUD1, PLA2G4C, NDRG4, CCNJ, KSR2, TMEM94, ATAD3A, ARL10, AKT2, COX18, MAPKAPK3, IDI1, TOM1L2, ZNF226, XYLT2, FAM89B, ERF, LDHD, EIF3K, RYR1, ADPGK, USP24, SQLE, TMEM175, SLC39A10, NDUFA3, NIPSNAP2, SLC25A26, PREX1, ERCC2, EMP2, IL17RB, SPOCK2, EEIG1, ACSL6, YPEL3, QDPR, TADA3, RTN4R, MAGED4, IRS2, CHTOP, BAG3, YPEL5, TNFRSF12A, IFT27, RPL6, DIRAS3, GNB4, TARBP1, CPE, SF3B1, GPM6B, OAF, LRRC49, LSM3, ZNF211, CYB561D2, TRIM33, MYL5, BNIP3, ARHGEF3, TNNT1, ERMARD, ALDOC, EMILIN1, NEFL, SFXN5, RAB34, FAM171B, DDX3X, PJVK, TMEM8B, SEMA4A, JMJD6, C19orf44, B2M, RNF103, KLHL5, MVK, PNPLA3, INPP5J, HNRNPL, DPP7, ADCYAP1R1, MGP, TCEAL9, FBF1, ANTKMT, AIG1, RPS16, ADA, SNAP25, BEX5, SCARB1, RIMS3, SLC25A48, ARRDC3, TOX4, LRP1, MBNL1, NRBP2, H4C3, RPAIN, RHBDD2, FKBP5, ARPC5L, GPATCH2, SST, DCAF8, MLLT6, EXD3, LRRC3B, P2RX4, TTC14, RAD23B, PDE3B, IDH3G, LMTK1, EIF3B, CEP164, SGIP1, PPP4R4, TFRC, HERC2, HILPDA, ABCB9, RPL36, NPIPB4, COLGALT1, CCNH, SPP1, SKIC8, RGS4, PABPN1, PLXNB1, C4B, KIF21A, KDM3A, SLC25A53, ADAMTS10, TAF1C, MDH1, GRINA, ITGA7, SRSF3, NMRAL1, CHD4, CEP170B, ASB1, NSF, KIAA1755, CENPC, IDH2, SOCS3, SLC38A2, SLC27A1, ZNF133, GFAP, LSM10, TNS3, POMT1, EFR3B, DARS1, PHF8, ACADVL, VPS53, RFXANK, TAC1, SERPINH1, TMBIM6, TTLL4, C3orf62, STX16, SLC25A28, KIF1B, APMAP, RGS11, OGT, NCAN, RC3H1, NOG, HECA, HSP90AB1, PPM1K, ANAPC5, RNF170, SIDT2, PDK1, SLC7A11, EFEMP2, SMIM12, RBCK1, CC2D1B, TMEM168, ADRB1, MRAS, UBXN6, DISP3, APH1B, SCPEP1, ATP6V1E1, NT5E, HP1BP3, IFITM2, PLP1, SPCS1, SCYL1, PRSS35, VIRMA, ADAM15, PWWP2A, APEH, MDGA1, INTS15, SLC25A20, TMEM205, ZNF404, EIF5, STMN1, GPR37L1, ZXDC, FMNL2, DST, RHOJ, CYB5B, TTYH3, TRIM47, GPM6A, CAMK2N1, TELO2, TSPO, TBC1D3E, SERP1, ATP8A1, NAA15, ARHGAP33, ROGDI, FASN, EPHB1, APC, BEX3, TSR3, PSME2, CYSRT1, HMCN2, ICA1L, PRTFDC1, CLMB, NAV2, RBM3, CRLF1, KCNJ6, TUBGCP6, KLF15, CACNB1, DNAJB4, TMEM108, ARHGEF12, VPS13C, AASS, SH3RF1, ADGRB3, NR2C1, HES6, SHC2, CHKA, G6PC3, NCBP2, DGCR8, MEAF6, ENSA, EEF1A2, AMY2B, TMEM160, EWSR1, SNAPC4, PDPK1, RPS6KL1, ZNF281, PDLIM2, SLITRK2, GPHN, MAP4, UCKL1, S1PR1, GSTM3, ACACB, RUNDC3A, GPAM, MPST, PDCD11, ATP6V1G2, H4C14, ADAMTS17, CCDC184, S100A6, RBM5, KANSL1, C15orf61, SMIM7, ARHGEF1, PSMA5, ASTN1, ZNF516, IFT88, ATXN10, NHERF1, TAB1, WBP2NL, UVSSA, TSC22D3, UBE4A, MAP1B, PLEKHG1, DAG1, NDRG2, NPIPB3, HMGCR, SYTL4, SRRM2, PPFIA1, S100B, ATF4, MXD4, BRAT1, ERI1, STIP1, EVI2A, TAF3, PTCD1, SLC25A36, CCDC78, MID1IP1, CCZ1, GTF3C6, TTLL7, SPDYE11, SYT12, PDK4, PSME4, POLM, ROBO3, MRPL20, CCL2, ACAP1, PTN, ACSS1, TPPP3, BIN1, EXOC2, PARP10, MRPS6, RHOBTB3, CHRD, ARL16, IGFBP7, C9orf72, TTC21A, ECHDC2, RBMX, SMARCA4, MAGED1, GBA1, MAEA, MTLN, MEIS1, IFI6, STMP1, NDRG1, LRP8, PSD2, FGFBP3, MYBPC1, LSAMP, NRSN2, SLC38A3, HP, CPNE1, BEX2, SLC25A39, PIGZ, AMY1C, TNS1, CAPN2, TMEM176A, MAPK12, RPL9, TMEM59L, PIGS, MANF, FKRP, RAB10, GOLGA8B, CCK, PIEZO1, JAM2, RYR3, ZDHHC21, SRGAP2B, ORMDL1, AKAP8, SH3GLB2, RDH14, RGR, PREX2, TTC12, ATXN2, CRYAB, RORB, CENATAC, ERCC3, LMF1, RPS2, TNIK, PLOD2, S100A11, NAA40, WIF1, RHOB, DIO2, CATSPER2, MYL9, TGM2, C3, GSTM2, TCEAL4, METRN, GOLGA3, KTN1, GABRA2, BST2, TBC1D16, PAMR1, ETNK1, ETNPPL, HSPE1, SLC25A44, SNRNP70, FGF12, YIF1A, PTGDS, BTAF1, CDHR3, STMN3, ARID5B, KEAP1, TMSB10, ANAPC16, RB1, ANKS6, PSMC6, TMEM132B, NAP1L5, CAT, SLC15A2, HLA-DRB1, FGFR2, SENP6, NDUFS4, IRF7, PLAAT3, AUTS2, NFATC2IP, NPIPB13, TBL1XR1, HSPA1B, ARSD, PHF10, SCG5, ANXA5, NPAS3, KANK2, KCNE4, ING3, NOTCH1, EDEM1, PDLIM7, CHMP4B, HINFP, ITFG1, ABLIM1, SCG2, RBBP5, EFS, PNCK, ACSS3, ZNF383, ATP5F1C, LCN12, ANAPC11, ASCL1, COX14, CD14, F3, TUBA4A, ITGB4, MKNK1, RASSF4, NAA35, SNX10, GDAP1, SLCO1C1, NKTR, CLCN6, APOE, DGLUCY, FOXG1, SIPA1L1, NTRK3, SRGN, SAMD10, SUPT20H, FOXN2, SRP9, SCRN2, DTX3, LYPLAL1, ACAP3, GRIN2C, KCNJ2, CLK1, DNAAF9, WDR11, SLC1A4, VWCE, CXCL14, SCNN1D, HSF1, PCP4, H2AZ1, CYB5R3, PHLPP1, ZCCHC18, ACP6, LRMDA, INPPL1, OAT, ITGA10, NQO1, SIRAL2, IFNGR1, FDFT1, YWHAH, BAALC, IZUMO4, MMD2, TPD52L1, ACTG1, COL9A2, SRGAP3, SLC16A11, KIAA0319, SLC29A2, PIP5K1A, PCDHGA10, RPLP1, MORN4, C4A, SPTBN1, CXXC1, SPARC, H1-2, OCIAD1, PTPRN2, ADARB2, SLC25A18, CMAS, H2AC6, GPC1, MIGA1, NBPF1, NTM, HSD17B6, SFMBT2, RMND5A, KLF9, MSMO1, MCF2L, MLLT11, NFKBIZ, TRPC1, RCN2, IGF1R, PBX2, OSGEP, MAF, PTP4A2, RNASE1, FAM193B, CAMK4, BABAM2, G0S2, NSUN2, MATCAP1, NTNG2, PFN2, HSPD1, GSTM1, FAM107A, PPIP5K2, PLTP, TIMP3, SFSWAP, NICOL1, CHST15, COMMD3, NEFM, TUBB2B, LSG1, MTG2, ENHO, FERMT2, BIRC6, S100PBP, C2orf72, DLC1, ZNF98, GPAA1, COQ8B, CLIC4, SMARCD3, MBNL2, ZNF662, FBXO9, EHMT2, ARHGEF26, NBPF15, DDX17, UBA1, AHSA1, FOSL2, UQCR11, UPF3A, SH3BGRL3, OPA1, MT1G, PLD3, GRIK4, DCHS1, KMT2E, CLK4, SH2B1, ENTPD1, TPT1, VDAC3, KHDRBS3, KANSL3, SEMA5A, ARHGEF4, CAVIN1, AGAP9, FNDC3A, DCTN3, PNN, GAN, PDCD4, B9D1, PSMG1, FNIP2, OSBPL9, REX1BD, MORN1, TMX4, BRINP2, ZMAT1, MRPS25, P2RX7, WDR35, AKR1A1, DDX24, PPP2R1B, TDRP, C6orf89, PAK1, WDR46, RTF1, PHGDH, ELL, BZW1, MYCBPAP, HPCAL1, HSD17B7, APLNR, RAPGEF3, SUGP2, INHBB, ZNF514, RPS15, CMTR1, HTRA1, ATP5IF1, CABP1, KAT2B, TUT4, C11orf96, BAIAP2, CBR1, PAIP1, HEBP2, AMY1A, TPI1, SREBF2, GOT1, DNHD1, EDNRB, NBPF20, GSTZ1, RNF44, C16orf89, HLA-A, CSNK1E, SLC4A11, SLC25A3, GSTT2B, TNFRSF1A, PCMTD2, NTPCR, YIPF4, GLI4, STXBP1, NT5DC1, FGFR3, PNRC2, HHATL, C6orf62, PLIN2, PTCH1, THAP7, RPS5, SH3BP2, LANCL2, SLC44A3, ABR, ENTPD2, ATP1B3, D2HGDH, KNDC1, PID1, ACOT11, ARHGDIG, CRYM, ABI1, MYOM1, ID3, CHST1, RGMA, SERPINE2, SGK3, EIF3CL, SELENOW, U2AF1L4, SPAG1, RLBP1, INVS, DENND2B, ANKRD9, FNBP1, SGSM2, SERINC5, PLEKHO2, LTBP3, MYO15B, ACSBG1, TMEM129, CC2D2B, ZNF385A, PHKA1, POLL, ARFGAP1, BLVRA, TYW1, ZSCAN1, PYGB, NCAPH2, CLDN5, GMEB1, NRP1, PCMTD1, CTSH, ATP6V1F, EMC2, SRSF2, PRMT9, NEK1, MAPK8IP3, BDH2, TCEAL2, ZNF532, CEBPB, SENP7, SLC25A10, CDKN2C, CRIPT, GATAD1, WDR45, LARP7, CNOT3, TPM2, STRIP1, C18orf32, ABLIM3, GADD45G, EZR, MKNK2, OXCT1, PDPR, BCAN, PHF12, TUBB2A, LEPROTL1, ATF7, OLFM2, TMEM201, GAA, CMYA5, NDST1, SLC2A4RG, GALNT11, PRKX, ZNF814, PARP6, RGS5, ANGPTL4, PPP1R16A, CHI3L1, PNPLA7, MFN1, PIGG, ZNF554, LRRC37A2, MYEF2, RSBN1L, GSS, CCS, BOD1L1, HAPSTR1, YKT6, TRPT1, CIAO2B, SPAG7, RNF217, WIPF2, SRSF7, MAPRE3, SLC8B1, TOB1, SFXN4, ZFHX4, SLC25A5, MLC1, NPIPB5, RTN1, SDCCAG8, PLEKHA6, SCD, RGL2, RAB30, DNAJC10, COL9A1, YWHAZ, PDLIM5, ZFP36, AP3D1, SRP54, DMD, RAMP1, NRXN1, FARSA, DDOST, LAP3, RAB4A, NLGN2, PDHX, UNC45A, RBM28, PITPNB, ALDH2, SELENOO, SLC5A3, HGSNAT, LCNL1, NBPF11, PACS2, GRIA2, FNBP4, PREPL, SLC39A13, GRAMD1B, NAGLU, VSIG4, GADD45A, GADD45B, DPY19L3, SAR1A, TUBG2, SLC7A10, CLU, TMPRSS5, ATP5MC3, OTX1, ARVCF, ARPP19, COL23A1, NUDT16, HOOK3, FAM86B1, UBA6, BCR, MST1, CLHC1, NKAIN4, PPP2R5C, RPS19, BEX1, ZNRF3, PISD, AAAS, SPTSSA, CEP43, NUPR1, AEBP2, GAREM2, CDKN1A, SGK1, FZR1, PCED1A, HMGCS1, ARHGAP23, ACCS, PIGQ, TXNIP, USP16, SLC44A1, EYA3, ADGRV1, TESPA1, ZNF200, BMPER, DENND6B, STRIP2, STOML1, KRABD3, BRD2, TPM3, EXOC1, MAN2B2, CC2D2A, PABPC1, TIAM1, MPPED2, OCLN, CD38, IL33, BTG1, BAZ2B, CARMIL3, PRKD1, HNRNPA1, MAG, SPON1, SLC22A6, ZNF770, ARHGEF10L, SRSF5, USP53, CKB, USP5, ACAT2, SORT1, SLC1A3, SUN1, VPS37B, MT1F, FBXL7, RNF19A, CABLES1, FKBP9, SMO, BCL6, STON2, PNMA8C, HGH1, CHGA, GSTP1, TTR, MTA1, TKFC, SFT2D2, VPS28, DPH7, AGK, VPS35, CACNA1B, CRYBB2, AK1, ADGRA3, LSS, DCTPP1, NFYB, AGAP6, TGFBR3L, DPP10, FAM107B, CYSTM1, IL17RC, ZRANB2, GJB6, POU2F1, SSB, COL5A3, TMSB4X, VEZT, HTT, LRRN2, POLRMT, SERPINI1, TMEM80, DMPK, SHROOM3, SLCO3A1, MCM7, COQ10A, AKAP12, PRKRIP1, APOD, HLA-C, FJX1, ATP13A4, MSI1, TSPYL2, CLIP1, ABCB8, PAAF1, HOMER3, SULT1A1, PLCG1, UBA7, AKAP1, TTYH1, SDC3, SLCO2B1, GRAMD1C, BPNT2, ROM1, HAGH, STX1A, SPRY2, SCIMP, MAP7, P4HA1, SAP30BP, NOA1, AIF1L, GLI3, ITPA, FOXP1, ARHGEF40, APOLD1, DMTF1, MED14, POU2AF3, AMY2A, DIMT1, HMGN1, APCDD1, NOL12, COMT, IGDCC3, RPL12, PLEKHG3, ZHX3, CSDC2, LSM14A, C2orf68, RAPGEF5, GSDMD, TTLL3, SOX4, GTF2IRD2, BICD1, ATL2, C5, CALM2, FKBP10, SLC9A8, DLD, LRPAP1, FAM184A, NSUN5, PAFAH1B2, ZMIZ2, FAM217B, ZBTB20, NSMF, SAMHD1, TSPAN4, C1QC, COX17, SKP1, CGGBP1, CNTNAP3B, CELF1, TSPOAP1, ALDH6A1, QTRT1, NDUFAF3, GPX1, CSK, MOBP, SLC6A1, MICALL2, DUSP1, WASHC1, SYNPO2, GOLGA6L9, TULP3, TUBGCP2, BEGAIN, CSGALNACT2, BTBD17, RPL31, WBP2, CLTC, TPH1, GRAMD1A, SCRIB, LZTR1, HSPA2, PTPRA, HYDIN, DENND11, SCG3, SRGAP2, CCDC24, RASA4B, U2SURP, CPNE6, ST6GAL2, SLC14A1, MFSD8, CDC42SE2, PARP2, NOVA1, UNC5D, AP1B1, TMEM259, CAD, TRIR, HLA-DRA, GOLGA8A, PMPCB, C19orf18, LUC7L3, IGFBP5, TACC2, RNF212, SQSTM1, PHACTR1, C1QB, MIDEAS, NUDCD2, TRIM9, NUP210, DHX36, H2AC18, GUSB, PPIA, ATP1A3, ATP1B1, OGFOD3, RHOG, ZFX, CSGALNACT1, CD44, PLCXD1, FRMD4A, ZBTB48, CD47, SNPH, HPSE2, PHF21B, AQP1, PIP4K2A, MIEN1, BCAR3, NRCAM, TFCP2, TLCD1, SH3PXD2B, PLEC, LOXL1, TRIB2, BDH1, RPS6KB2, EFNA5, HMGN2, PRR7, CCND3, RNF141, STMN2, AXL, ENAH, NIPAL3, SLC7A2, PKD1L2, NECAB3, MRPS21, NBPF8, MTCH1, ASPNAT, SLC6A11, SERF2, HERPUD2, SLC35B2, EEF1A1, NEGR1, MOV10, PARP9, PRODH, CHRDL1, WNT7B, PPP1R1B, SHROOM1, B4GALNT4, SLC25A35, P4HTM, DYNC2H1, HMBOX1, CDKN1C, SMTN, TNRC6C, ADGRB1, COL28A1, FDXR, NBPF12, DPP9, ARFIP2, TRPM3, RMND5B, YBX3, RHPN2, STARD3, TMEM134, TP53I3, SYT5, ACSF2, SLC38A10, MVB12A, SLC35H1, ARID1A, SMIM10L2A, SON, CRTAP, CDC14B, PCBP4, NASP, PDGFRB, CAMK2G, DTNA, DHX35, SPPL2B, FPGS, ESYT2, DDR1, AFDN, LAPTM5, SYP, NCAM1, MTUS1, COMMD2, MTMR10, GPT, PTPRK, SYMPK, WSB1, DYM, ZBTB16, RIDA, CRY2, FAM193A, INPP5D, CBLB, KIAA0319L, HSD17B14, AIFM3, RHOT2, GABRB2, PCSK1N, MICOS10, ERBIN, FOXRED1, CLDND2, HDAC1, HS3ST3B1, NMT1, GRIN1, RPL18, BCLAF3, NPIPB12, AKR1C3, MARCKSL1, CREB3L4, WFDC1, NSMCE4A, GARNL3, FABP7, MFGE8, MOB2, TSC1, NBPF14, SPATA20, TRIM65, C1QTNF4, TRAK2, HSPH1, SNCG, YJU2B, INSIG1, PIPOX, RBM19, UBR5, ANO8, OPHN1, AGAP4, BGN, HADHA, ZFYVE21, RSRP1, SPAG9, IER2, PTPRG, SLN, PPP6R2, NSD3, SZT2, SREBF1, CDK9, SMAD6, HNRNPU, MSL1, DPP8, USP20, ATP13A2, FTL, SMIM45, CMTM5, TNRC6A, RPS28, CA2, DYNLL1, POLR2J2, TPCN1, SLC2A1, CCNL2, REC8, WDR90, PPRC1, MAGED2, PTS, CXCR4, SLC20A1, LMAN2L, TAOK3, NBPF10, MVD, GSTK1, FHIP1B, DNM1L, ADGRB2, THOC1, CALR, SMARCD2, PPIE, ZDHHC1, RECQL5, TAF6L, CBARP, ZNF511, MYORG, ACTA2, KMT2A, PHLDA3, TRIM66, MT3, TBC1D10A, HSPB1, CCT6A, SNCA, ABCC10, SKIL, ABHD1, ZNF266, KIF1A, LRIG1, TRIL, ODF2, CFAP263, STK32C, USP11, MAST4, UQCRH, ZDHHC11B, RASA4, TXNDC11, ENPP4, LFNG, ITGA6, TARBP2, ME2, INTU, COL16A1, CD74, PFKFB2, ZKSCAN1, SVOP, APOL2, WASHC2C, PTPN7, TSC22D1, ANKRD20A1, FAM204A, MZF1, LCAT, KLF6, FSTL3, ZFR, INPP5B, ACP2, CARMIL1, THNSL2, MT2A, ASIC1, LYRM9, BBS4, NTSR2, PAQR6, SPRING1, ABI2, LRBA, ACBD4, NAV1, CBS, THOC7, CYTH3, NELFE, BOK, CSPG5, HSD17B8, ELMO2, NIT1, KRT10, WDR54, CEP162, FBXL12, DNAJB1, ALKBH5, CDC37, PIK3C2A, DHRS3, VMP1, LGR4, PAIP2B, DENND4A, LAMB2, EIF2S3, ZDHHC8, WDR18, NFATC4, MCTS1, UBR2, OTOS, LUC7L2, CACNG7, ANAPC2, POFUT2, SEM1, DHRS11, ARMH1, MACF1, CKS2, MAFG, SLC4A4, MBD6, ID2, ST13, SMAD4, AKAP17A, TCF25, ABHD11, EDIL3, HEPH, KCNJ10, KCTD15, ZEB1, GATD1, DNAJA1, RASA3, NUDT16L1, CARF, TMEM240, YAE1, MOK, TM7SF2, NFE2L2, PLEKHB1, DNASE2, CD9, CLEC11A, DNASE1, BEX4, ACOT1, EPHX2, USF2, VEGFA, PSMD5, MAPK11, NPEPL1, MTSS2, MT1E, SRP14, PTGES3, FBXO2, RIC3, ACOT7, HDAC6, PMM1, MYH7B, CLDN11, CCDC88A, AMY1B, TMEM220, RASD1, ITPR2, ARHGEF10, HERC4, PRR22, ID1, STIM2, FNIP1, FXYD7, HSPB8, ENO2, ATP6V1A, NDUFB8, SYT11, ARRDC1, SAT1, LGI4, LAMA5, MTHFSD, CLSTN1, FADS2, RGCC, SYT17, SEC14L2, DNAJB12, EIF4G1, TK2, GABBR1, GBA2, CDK2AP2, WDR59, MT1X, HSF4, COMMD4, LENG8, EIF1, SLC13A5, ERGIC3, DDIT4, RPL37, MROH7, GOLGA7B, TUBA1A, EML3, NINJ1, JOSD2, COPG1, POU6F1, SKIC2, C14orf132, PPP2R3B, EIF2D, ZNF587, UBE2V2, SPTAN1, EGLN3, SEMA4B, HLA-E, CD164, GRAMD4, ALCAM, RASL10A, TSPAN7, UBXN11, CFL2, RPL18A, PHIP, PNRC1, ANKDD1A, EIF1AY, TLCD5, SMPD3, ZBTB38, DNAH7, PNPT1, PTMS, GNAO1, ME3, GRM3, TCF7L2, GSTA4, RNPC3, PLLP, DLL1, KYAT3, EPB41L2, ARGLU1, PPP1R12C, SYNE1, ATP1A2, TRIB1, ATP6V0E1, ADHFE1, ABCA5, NDUFV1, ORC2, MOB3B, MSI2, EPS15, SLC26A11, GSTO2, PFDN5, CCDC191, TFB1M, KIFC3, POLI, SSBP4, ZNF875, WNK2, TCAP, MTMR1, TMEM120B, SNORC, MAF1, NFKBIA, C1QA, GSAP, ANOS1, NPIPA7, ENOSF1, SRRT, ZNF669, SLC25A33, PPP1R9A, FLCN, RPLP0, HIVEP3, RPS19BP1, JTB, SEZ6L2, CAPN10, FADS1, SLC25A37, MYO6, LRRC37A3, STAT2, ATP5PD, ZIC4, ANKRD49, RAB3A, COPS4, INTS6, RBM25, CCDC7, SNX3, BCAP29, VKORC1, CEBPD, UBC, KCNIP2, PFKFB3, ADAM33, SUGT1, NCKAP1, EHD2, SPRY1, FDX1, NOL9, ITGB8, RXRB, VAV2, APBB3, VSNL1, DEPP1, GAK, KREMEN1, EIF4EBP2, EMID1, SORCS2, RER1, SLC9A7, WFS1, PTPRZ1, KNOP1, HES4, IFT122, SPINT2, FLRT2, ATG14, TCEAL5, CHORDC1, ATP6V0E2, CSRP1, POLR2J3, HNRNPA3, NCALD, SELENBP1, GLUL, ASXL1, KLF3, PSMD13, ZFP36L2, HSPA1A, FAM111A, CCT3, TRAF4, PPARA, EXOC7, UCHL1, NCAPD2, NEUROD6, DDX25, IFFO1, RBM6, IGSF1, NKAIN3, MBP, UQCRFS1, SORL1, ANKS3, CCAR2, HES5, FDPS, SNX9, ZFYVE16, BRI3, RNF213, ATAD3B, SEMA6D, RPL10, MT1M, RTN4, HERPUD1, NSG1, TCF7L1, IRF2BPL, DAAM1, MRPL21, ZNF500, HAMP, C5orf24, GPR22, ETV5, SLC25A13, IFI27L1, TDRD3, TYROBP, CFAP96, CD59, GFOD1, OTUD7B, DNPH1, UGGT2, ME1, STARD4, IRAG1, KIDINS220, TMEM59, CRIP3, CADM1, KLKB1, ATP5ME, RNF130, CYP4F11, NME1, TCP1, RPS3, SEMA3B, GGCX, GPS1, PTK2, ASPSCR1, ZNF655, PDCD6IP, GTF2IRD2B, TMUB2, PAPOLA, CARD19, SFPQ, CCDC117, CALY, RNF43, PAPLN, ACADSB, HIP1R, THEM4, RIN2, ADD3, CAMKMT, MED13L, ADM, PLA2G6, PCOLCE, IFRD1, C1orf54, CCT8, CDH4, LRRC4C, ZNF334, EIF3C, GMPR, UGCG, THSD1, LHPP, HMGN5, COPS9, SSR1, IP6K2, CCSER2, NRN1, RPS27L, PPP1R15A, PTPN23, DIPK1C, WDFY3, TSC2, TCEAL7, MCRIP2, NWD1, CCDC149, ESYT1, PFKL, TKT, MXRA8, HES1, USP8, SLC35E1, CNRIP1, NPIPB11, TNK2, CPSF7, ERMN, EML4, FBXO36, RNASET2, CTNND1, PPP1R14A, HPR, NOXA1, WWC1, DGKZ, P4HA2, ACADS, ANXA6, SNRNP200, MAP1LC3A, KAT2A, ALDH1L1, FRY, PLIN5, HNRNPH1, LRRFIP2, ZNF280D, SMPD4, MICA, SLC20A2, CNOT12, TAF9B, NDUFV3, PTGES2, SNCB, SMURF2, DYNC2LI1, COPE, RHOT1, VIM, KRR1, NUP214, GLIS3, DRC11, REPS1, ELOVL2, GDPGP1, PDGFA, SUMF2, EDF1, SERPINB9, SLC1A2, PCYT2, CFAP70, CIRBP, MYO10, NREP, SRCIN1, ATP2C1, N4BP2L2, CNP, TMEM222, VARS2, TSPAN31, ZNF121, PER3, HINT2, HSPA8, MRPL51, JADE2, RTCA, VSIR, TMEM176B, GRIK5, GPR143, LUC7L, FABP5, FAT3, NNAT, RAB40C, PRELID3B, HSP90AA1, PLEKHF1, SPACDR
